Paper: PMC8627828
Gene lists read by software from the paper's tables and supplementary files (Rummagene). Names were converted to human gene symbols, whatever the organism studied; row order is not kept.

Column: v1.xml-Table_1-Regulators
Genes (7): LMF1 APOC1 ANGPTL4 ANGPTL3 GPIHBP1 SEL1L ANGPTL8
